Paper: PMC10914070
Source: Rummagene, which extracts columns of genes from supplementary tables. Genes are given as human symbols even where the study used another organism, and not in the table's order.

Column: NarraJ-1-e37.nxml-Table_1-Protein
Genes (5): GCNT3 BUB1 GOT1 PPARG MET
